Paper: PMC13606397
Source: Rummagene, which extracts columns of genes from supplementary tables. Genes are given as human symbols even where the study used another organism, and not in the table's order.

Column: v1.xml-Table_2-Gene
Genes (5): CD40 CDH22 NCOA5 SLC12A5 SLC35H1
